Gene lists read by software from the paper's tables and supplementary files (Rummagene). Names were converted to human gene symbols, whatever the organism studied; row order is not kept.

Genes (615): RPS27A, EZR, RBL2, STX4, CNOT2, GUF1, FAM9B, AHNAK, PLEKHM2, CCDC141, POU1F1, POU3F2, MAPK12, DLX1, INPP5K, IL6R, OMD, SMG5, PHB2, CEBPB, ADCY6, RCE1, SLC5A12, IFNA4, NUP155, ZDHHC22, PSMG1, GBA1, NUPR1, NLRP10, GSTP1, SLC9A5, GRIN2A, ANXA5, CRTC1, PANK4, APOA4, NOCT, RAMP1, H1-7, AQP10, GLI3, JADE1, AK3, ADA, SLC6A19, FER, OR5M9, LDLRAD4, DRD5, EIF4E, RIPK3, OLAH, TBC1D21, TRPV1, VPS16, NOL3, SCARF1, FAXDC2, PIK3CG, EMP2, EPHA7, KEAP1, IGF2, AS3MT, NFAM1, KCNJ10, SCN2B, NENF, NOX1, HIF1A, TUT4, ACE, OR51B2, SRC, CHRNA7, ITGB2, PRKAR2B, SYCP2, BTG2, LCN1, XAB2, MKS1, SPARC, ACSM4, HSD3B7, H3C12, FGF7, EYA2, TRPC6, KCNB1, TBC1D22A, BARD1, ARAP3, ATP9B, RAB20, IHH, MPHOSPH8, PAPPA, SNX30, PPARD, SOX4, RAB18, MTR, IL36RN, ERBB2, PDGFC, SHANK1, BDKRB2, DENND5A, HCRTR1, SRRT, IFNA7, SLC38A3, ZW10, MAP3K10, HCK, NR1D1, HDAC4, ZFYVE16, MPV17, SAP30, SEC24C, SF1, FGR, MCCC1, UNC13A, ZP3, SLITRK1, MEN1, DST, TMEM201, TRIOBP, PLPPR2, PODNL1, ACSL6, CISD2, AHCYL1, ADAMTS3, HS6ST2, RAP1B, BARX1, MYO1G, HDAC2, WARS1, MACF1, GEMIN2, USP17L3, FHOD3, STAMBP, TACR1, MPO, FANCF, COPE, AHI1, PHLDA3, LRP8, TTLL7, PSMA6, PDCD6, AQP1, SUFU, TRIP4, CYTH2, NME6, TNFSF18, SIDT2, CACTIN, APP, DEFA1B, XPA, SCYL2, SKIL, ACMSD, ANPEP, CDK16, ADRB3, RAB27A, ID4, GOLPH3, NASP, ESPL1, OSM, BMP2, MRPS23, OR1L6, TNFSF4, GJA5, FGFR1, NKAP, WWC3, PLA2G2C, S100A9, PMAIP1, IL6, SLC34A1, PIK3R6, OR10C1, NRARP, SCN2A, S100B, NFYC, GTF2H5, SELP, C1QBP, DPM3, MT3, HTR6, JAKMIP1, FOLR1, LPXN, SERPINA1, SLC8A1, RFLNA, FGF18, ANKRA2, SIAH3, TNPO2, ANAPC2, TDRD9, UGT1A8, KL, TRIM6, DDX20, SNAPIN, PAG1, POLRMT, CCR2, KDR, B3GAT1, ST3GAL1, KIRREL1, C20orf173, CNP, TNR, CAMSAP3, PEX13, SOCS7, NR0B2, SYT16, HGF, UBE2D3, UCN, BIRC2, ACVR1, SPTBN5, EXT1, DSCAM, CHEK2, HYLS1, PCDH15, U2AF2, HMGB3, CNTN2, CCDC28B, CCND1, NOC2L, FMNL1, SMN2, TRPV4, EGFR, MYOD1, IL4, ATL3, MERTK, MECP2, AARS2, H3C8, SLC4A5, SUMO1, BAMBI, POMK, DET1, NECAB3, BBS1, CLOCK, CDC6, KLKB1, HHEX, KCNJ14, INHBB, SLC24A1, ANAPC15, TP53INP1, HERPUD1, NUP93, MOV10, THEM4, DDX19A, PTCH2, PRC1, RPL23, PROM1, PIK3R2, IDH2, CD24, ATP6V0E1, RIPK1, CRISP1, UBQLN1, PAXIP1, EPHA4, FAM107A, CCRL2, FLCN, RAD51B, EFNA1, GJB5, RASSF2, PSME3, SEC61B, TBC1D25, NTM, ABCA13, PAFAH1B1, NDUFB6, WASF3, GAD2, ZNF215, CABP4, MAN2C1, MRPS22, PCOLCE2, PTGDR, MASTL, XPO1, TARS3, MRPL15, TRPV5, OR7A17, SEMA3E, UFD1, UBA52, TAC1, YWHAE, SNCA, CTSB, GOLGA7, BDKRB1, EPHA5, DEFB131A, LNPEP, CD40, ANGPTL6, TERF1, DLL4, AVPR2, IFNA6, PFKP, PPP1R9A, TLX1, AKR1C3, IL31RA, CBS, P2RX6, NRG1, SLC7A5, SYT17, F5, GPR161, TIMM17A, SPATA7, ITM2C, ALAD, IRGM, TRAF2, CHGA, DIABLO, BAAT, ERH, HAP1, TIPARP, CEBPA, KLHL42, P2RX7, CLDN15, DMBT1, PLK2, MDM4, CTTN, RFXANK, BANK1, UBE2J1, STX11, RPS15A, FERMT2, PLCE1, EDNRB, EGF, FABP4, CDC23, FGFR3, ASTN1, PRPF18, CSN3, SKP1, BAG5, HEPACAM2, CUL7, VDAC3, GABRP, GDPD4, NRP1, HOGA1, CACNA2D1, H2AC13, PXN, FADS1, PYCR1, MED1, HSPH1, INS, KRTAP2-4, SREBF1, TBC1D20, BCHE, VCX, GIP, BECN1, AP2M1, WNT5A, ICAM3, RPS4X, STC1, TLE1, OR2L3, CTSG, PHLDB1, INPP5B, DAPK3, DCXR, CTSZ, NAIP, TUBGCP5, ZNF132, ARHGEF2, NFATC4, RPS25, PARD3, NFKB1, DDR1, THBS1, ZNF792, DHFR, OR10G3, GABRB3, PSMB5, ANXA1, PSMC3, COL5A1, ARF4, FRS2, ABCC8, MLH1, MED20, CENPU, PLA2G4C, VEGFA, RPL11, ACAP3, OR2T27, ANAPC11, TTYH2, PRKACB, HS6ST1, TLR4, TIAM1, RAB5C, KRT25, KCNC2, OR5B17, GALNT3, SLC7A4, CAT, TRIM31, SLC25A43, EP400, HOXC5, PECAM1, TINAG, GPR143, ALS2, NABP2, CATSPERE, SPPL2B, CNOT12, ZNF830, KLHL20, MYADM, SCRIB, FSCN3, CDK6, VTCN1, CTNNB1, THRB, PAK6, PYCARD, TIPIN, PACRG, CHRM3, PTPRN, HSD17B11, EBI3, PDPK1, BST2, NDFIP1, CAV3, PTCH1, FZD1, TMEM208, EFNA5, LATS2, PSMD1, CLIP3, PAXBP1, SPTAN1, SMPD3, SMO, MTSS1, GPC3, TRAF6, CLASP2, GNG3, LRRC8E, EPB41L3, KCNA1, GJA8, TPM4, RPL27, MALT1, LDB1, C1QTNF12, INVS, IL10, RXFP2, RND1, PPP1R9B, BLM, ADO, MB, SLC39A10, IBTK, CCNK, S100A13, MON1B, GJA1, NANS, SOX5, ALK, ABR, SYCP3, CNGA1, ARRB2, DMC1, RAD51, NEDD4L, ADH4, CYB5R2, MAP3K20, RARRES2, DNAJA4, ANKRD33, PDC, RACK1, HSP90AA1, DRD3, TNFRSF1B, MED16, AAAS, SMARCD3, RACGAP1, FOXK2, WDR75, EARS2, GNG11, PHF20, MNMIP1, MMP15, PINK1, JAK3, HAUS2, ALDOA, FLRT2, MAPK8, DEAF1, MAPK14, STAT3, SP4, SEC14L1, AP4M1, KIF20A, TFR2, ZPR1, PRKACA, BRINP3, SPTBN1, ATF4, NTSR1, HLA-G, FOXH1, TEX101, SALL1, YBX3, RAB9A, C2CD5, BRD4, POLR2J, KRAS, POC1B, AFMID, CD8A, CASP2, ADAM9, MTOR, MAP2K1
Column: pone.0200003.s006.txt--Unnamed_264

Genes (614): SLC4A1, KCNA1, CNP, TTC21B, ZNF695, PLAC8, RTP4, S100A7, LEP, SMO, ARPP21, EPHX2, SULT2B1, IL1R1, CYP19A1, PYGO2, NCOR2, PICALM, CSNK1E, EDEM3, PET100, CNOT7, CNTD1, RHOA, SPCS3, ITGAV, KMT2C, KCNG1, PLRG1, TBC1D16, SHISA9, OR10G2, HAX1, KCTD11, SLC13A5, MT1F, RGS14, NR5A2, TDRD9, TOPORS, GOLGA2, CSTA, UBE3A, CALHM3, GNG13, GAPDHS, ZNF223, RRM2, DCTN3, PPARD, ACAP2, RDH13, ADA, STXBP3, BMP5, ITGA6, DVL2, IRAK2, SREBF1, CSNK2A2, CHRNA7, SCARB1, ARX, RUVBL2, TACR2, MAPK1, IL22RA1, BBS5, WNT7A, UMOD, P2RX7, IL6, FZD5, FEM1A, WNT5A, SPG7, KLRF2, TRRAP, TMEM107, GRIK4, ZNF473, CALR, TENM1, CREBBP, GCH1, NFATC1, GPR37L1, CPS1, TRIB2, ATP1B3, MYO7A, PACSIN2, SLC7A11, CD24, TCAP, POFUT2, DAB2, PIK3R4, MYLK, CAB39, CACNA2D2, CPNE6, UTP4, TRIM56, ROCK2, SEH1L, OR52N4, MOV10, ASCL4, HNRNPU, PRKDC, SCN2B, CYP4F8, STXBP5, POLM, ZFYVE26, ECHDC2, HOXA9, GAA, PIGG, GLCE, KLF6, PRDM1, POU3F2, ATXN1L, MAPK14, PPP1R15B, REP15, RPS6KB1, TERF1, STK33, SMG6, CCR1, SLCO1C1, TLX2, CCRL2, CD8B, CINP, ZNF148, WNT5B, P2RY14, GSK3B, ATM, EGLN1, HGS, RPS4X, NR2C2, WWOX, EFNA5, MRE11, ELMO1, TES, ANXA7, PDGFA, HTT, MAP2K1, GBP1, USP36, ASH2L, JAM3, PLEKHH1, FOXJ1, TM7SF2, TUB, FGFR1, LHX2, SEMA3E, GABRA1, PLAG1, NFKBIL1, PSMB2, APOE, DUSP1, MTHFS, SNX8, PRXL2B, HOXA7, GDPGP1, BRD8, CYLD, RPS6KA3, TK1, RABIF, SNX6, KLHL15, NCAPD2, FIS1, PCGF1, PLBD1, GRIN3A, MUC3A, OSTC, MTA1, CHMP4A, DHODH, AP1AR, CYB5R4, NKX3-1, MOAP1, IRAK1, AIMP1, MAP1LC3A, CLN3, CCNQ, AOC3, RENBP, TTLL5, CYP4F11, NUP107, GPRASP1, MAU2, SPI1, MAP3K10, DIRAS2, GPATCH1, OR5L2, OR8H2, GLRX, CHRNE, HNMT, RAB11FIP1, TGFBI, CEP85, EVA1C, FGF1, ASB15, CALCA, DPY19L4, TAF9B, ALDH7A1, JMJD6, CASP8, ZBTB49, MMP10, SEMA4D, EIF2AK4, CBARP, P2RY12, ASIP, THEM4, GLI1, NF2, KCNMB4, ACP6, HLA-DQA2, VPS33A, SALL3, TRAF6, CLIP3, UGT8, HMGB1, MAP2, RPL12, ALPL, FXYD2, GJA1, SHANK2, ACSBG2, NCDN, NKD1, ARF3, SLITRK1, TRAT1, HCN3, KIF4B, COX11, SDHD, PPWD1, CDH1, ATP12A, AHCYL1, OR2T35, SSB, LIMS2, RPS23, PSEN1, GALR2, LEF1, TRIP6, ENO3, TLR9, RECQL4, CHD8, SCN10A, TMEM175, MMRN1, TGFB1I1, SLITRK3, PPP2CA, EPHB2, TBX3, NOS2, UQCRB, RPAIN, KIF3B, ZBTB40, NUP88, TADA1, RNF6, TMPRSS6, PRSS41, APPL1, GRN, SNTB1, VPS37B, CREB3, IL17RD, XCL1, PIEZO2, LDB2, CPT2, CLCN2, MAK16, SEMA6D, PTPRO, ZNF335, SLC29A3, GFM1, CLIC2, GLI2, ILK, IMP4, EIF4G1, OR5AK2, PDGFRA, MFN2, NDUFB1, UBE2V2, HINFP, SIX4, PI3, ATP2B2, RBPJ, P2RX1, ACTL6A, AVPR1A, CUBN, ASAP1, ACTR8, ACE2, OR10A7, RYR1, CDX4, AMIGO1, CX3CL1, MOV10L1, NDRG2, RPS10, CNOT6, RC3H2, NKD2, ARHGEF12, DPP4, SPIRE1, PARP16, SEMA5B, ZC3H12A, MAGEA2, CLNS1A, ADCY1, ROCK1, NUP155, STK11IP, ABCA8, CXCL10, OR8I2, VCAM1, CNTF, SOCS3, FAF1, PRKCH, SELP, SLC22A6, YWHAZ, LCMT2, PIP4K2A, WFDC5, GPRC5B, JUN, TBX1, UBQLN4, PDIA3, TP73, RELA, APOA1, DEGS2, IL4R, FOLR2, FBN1, NUP85, BCL2, LMCD1, TNFRSF11B, SAA1, FASLG, UGT1A8, PIK3R6, HES1, FGF2, PAX2, USP5, CRABP2, SYT17, CRYM, DNAH9, GSN, CNR1, RPL39, FIG4, ICAM1, GALE, SIRT1, CIB1, FBXW7, RGCC, RPLP1, RAC2, GCK, POU4F3, LFNG, ZAP70, SFRP1, ABAT, NMI, CSF1R, SMYD4, IKBKE, C10orf90, IFT57, NOG, RAC1, IFNA2, SLC44A2, BIN3, SRP54, RHOH, IRS1, CLCN5, CORO1C, ARL3, VTN, FGF7, KIF2C, COLEC10, PRDX5, PEX19, CCL4, STX10, BCKDK, ATP6V1G2, LMAN1, TMOD2, ARHGEF7, HLA-DPB1, NEU3, HACD3, UBASH3B, OLFM1, EIF4A3, TLK1, EPM2AIP1, PCNA, CEP135, CDX2, CD83, ASIC5, PAK1, TFAP4, ERBB2, IGLL1, NEFH, P2RX2, HOGA1, KITLG, TGFBR3, MIOS, CRYL1, EMX2, GOPC, TBL1XR1, SCN7A, RHOU, TAF10, ACTA1, CPEB2, ABCB6, NEDD4, APOBEC3C, JUP, SH3GLB1, TFCP2L1, SEZ6, LETM1, HDAC1, KPNA1, DEFB115, SOX9, KCNJ11, PYM1, ZDHHC8, MRPS31, DHX32, IFT122, KCNK13, CADPS2, ABCG1, NOTCH1, PTK2, RIMS2, FECH, ATP5PB, ARFGAP3, PTGER1, IGFBP1, ADCYAP1, MIXL1, TH, PRMT5, NFATC2, RNASE10, MYO9B, SRSF2, ICA1, SGK3, VAMP7, ATP1A4, SPATA13, RPH3A, TMEM38B, NGFR, PAM, CACNA1S, THY1, ST3GAL6, COX6C, STK25, LIMK1, DLG1, PDZD7, EDNRA, GRIN2A, CD59, DSG4, DRC7, NRG1, E2F7, ERBB4, FOXO4, RIPK2, DDX3X, SMAD4, ICE1, NTRK2, CCNH, ACAD10, ITGB5, RDH11, GDF2, SCN4B, ZMIZ2, RAPGEF1, MLXIPL, GDNF, SLC25A30, TRIM8, IL6ST, MC5R, RGS5, WFIKKN1, OPRD1, DYNLT2, CD1D, SLC3A2, PI4KA, IFT54, HEYL, FOXA1, MDC1, IL10, CCR7, ATP5F1B, BUB1, LTBP1, TTPA, NDUFA6, PRIM2, MATK, IGSF9B, XPO1, ATP6V0A1, FOLR1, BNIP3, CHMP7, CDC20, HSPA1A, KRIT1, HDAC6, SNRPB, DUSP12, MEF2C, ETV4, GCHFR, KLRD1, WEE2, RNF145, GPNMB, VPS11, SH2D1B, EFR3A, RAP2B, CRHR2, PDX1, PPIB, GLS2
Column: pone.0200003.s006.txt--Unnamed_265

Genes (606): AFG3L2, ZPR1, NOS1, GRIN2C, STX1A, IL12A, CIB1, RACK1, FOXM1, MACROD1, RNF4, PTPRC, SLC30A8, PLEKHA5, QSOX1, HDAC2, FOXA1, PYCARD, VPS29, TUT1, OR2B8, SLC10A4, PTGER4, OR1N1, JUP, DEFA1, TAF9B, SGPP1, TGFBR3, ADSS1, RPA3, TRIM32, GUCA1B, ADAM17, CSK, SCGN, NPTN, NPTX1, PPM1M, BAD, GLT6D1, CELA3A, HOXA3, PSME4, RYR1, HEPACAM2, KCNG1, ROBO2, CCL17, SALL1, HMOX1, QDPR, COCH, ACTN2, TYRO3, NUP58, HIPK1, CLIC4, LEP, KNL1, RCOR1, GUCA2B, SF3B1, SLC46A1, SCN4A, STX2, PIK3AP1, FAU, IL13RA1, RORA, ANOS1, FGD6, ZWINT, PINK1, CAMSAP2, STIM2, CRYBB2, H2AC11, PER1, PNP, ARG2, CD2AP, CYBA, RARRES2, SP2, CEP76, CRY2, LACRT, RGPD4, TLR10, DENND5B, AP5Z1, PPP2R1A, CDC73, IGF2R, UBE2J2, HPGD, ITPR3, SUGT1, ST3GAL4, PSMA7, RNF207, ROR2, HMGCS1, LRRC8C, PEMT, ROR1, PF4, RPL30, EED, PKLR, SDAD1, HJV, NRIP1, NDRG1, RPS29, TGFB1, LIN28A, SPON1, GDI1, ACTN4, PTPN6, NFKBIL1, IL5, MCCC1, CYP11A1, EIF4EBP1, HYAL2, DICER1, ACSM6, NHERF1, ATP1A4, GYG2, ALOX12, TICAM2, PF4V1, SLC30A5, CD86, KCNQ3, NFATC2, NAT10, HMGB1, STK3, PIH1D1, DPPA3, BTK, ATP7A, WNT6, WRN, SCN2B, UBR5, RORC, DACH1, GCC2, DHPS, AACS, SLC51B, YIPF5, EPAS1, JAK3, MRPL35, STARD9, SLC66A1, ATG14, PIGU, FXYD5, SNRPF, SLC8A2, CETN1, PSMC2, CSNK1E, AMDHD1, PFN2, FZD5, UNC13A, FREM3, DMTN, KATNAL1, UBE2U, EP300, MSX1, GABRP, GLUL, CACNG7, OR52L1, CYP11B2, PPEF2, CSF2, EXOC6, PLPP3, PRAMEF17, CLIP1, ANKZF1, EPHB2, PSKH2, NKX2-2, PTGER2, HMGCR, PTN, TIMP3, CYP7A1, TERF2, RNF145, TELO2, DMRT3, ZNF224, OGT, RAF1, CHRND, BEX1, DOC2B, TBCCD1, THBS1, ZFPM2, AURKC, AQP6, PRKAR2A, HHIP, IL6R, MEN1, TLR4, SYTL3, FADD, PI4KB, CNR2, NDRG2, TEX14, AKR1A1, NCOR1, RIOK2, CHRNA9, MCCD1, ABCA7, MED1, PRLH, ATP1B1, PODNL1, HAAO, TIRAP, MYOG, PKD1, FXN, IMPACT, ADNP, RASGRF1, PIGA, TRMT112, LTBP4, EIF4A3, TH, PRKG2, TMEM38B, LST1, MMP9, CEBPA, TAL1, PPP1R15B, BIRC5, STAT5B, ROCK2, APOA2, ACADS, GIPC1, CHD5, PSEN1, RPS6, CDC20, PNPO, CNIH3, NONO, F3, DPM3, CLEC20A, FABP1, CHFR, CUBN, HLA-DOB, CCL3L1, TRPV4, KLK2, UGT8, IL31RA, FMN2, S100B, DAG1, GOSR1, GJA5, PLEKHO1, BCL9L, CREBRF, BMP4, RNF139, KANK1, CPEB1, DLX5, HTR1B, SCAF8, SLIT3, ASGR1, IQGAP3, OR2A25, BRINP2, RAD51D, EIF2B2, TRIM27, PTGS2, CDK2, ALX1, POTEJ, PRKAR2B, TPRKB, IL6, TDRD6, CDC42EP5, HAUS6, MICU2, NCALD, ROBO1, TNR, XIAP, WNT10A, CTNNA3, PRLR, NT5M, PPP2CB, ICAM1, PPBP, EPHA4, ATP6V1E1, WNT10B, PRPS1, RASAL1, SMC1B, CD226, TCAF1, PMPCB, HLCS, RBP4, KIDINS220, KCNMB3, TRPC4, CACNA1S, DLX2, SNCA, PRKAA1, CDC42, TNRC18, PLXND1, BDNF, ZFP36, KCNC2, FOXE3, ABLIM3, CHUK, RPS24, NR1H2, SFRP2, VPS28, NAPRT, LIF, SRC, TSHZ3, IL1RAPL1, FCER1G, CABP1, IST1, KEAP1, PTGDR2, TLR2, ITGA5, CAMK2B, VPS37C, BID, HLA-F, TSSK6, INPP5D, ANXA5, TKTL1, RAB42, SENP2, C5AR1, FOXP3, SGMS2, SPZ1, ACAD9, BCL2L11, DNER, RFX6, PATJ, JADE1, IRS4, ARHGEF25, ZC3H12A, GSK3A, MYORG, ANXA11, MRAS, NFAM1, RPS28, USP21, IRF3, AMELX, PRDX1, ARL8B, HAO2, BIN1, POR, PLEKHA1, DLC1, LRP6, UQCC3, OR4A47, HCCS, DEDD, TREM2, INSL3, SPRY4, RND1, RHCE, USP39, ZEB1, DYNC2H1, DEFB103B, ZC3H12D, PSME3, VMAC, TRIM24, APOC1, GFER, EEF1A1, TUSC2, RAB11A, VAX2, KCNC1, HIRIP3, MSMO1, NTRK2, DDI2, WDR77, VCL, BRAF, BDKRB2, OVCH2, OR10H2, GORASP1, NMU, SERPINF2, PAX5, FBXL7, SATB2, IPO11, CDH1, ARHGAP22, GALK1, CRYGB, ZFYVE1, ACVR1, NLRX1, PPARGC1A, CHMP4A, YWHAE, FGF10, PLSCR1, SMAD7, BIRC2, XPO1, MFSD2A, IL6ST, RAPGEF2, TRIP13, DFFB, CDC42EP4, MYF5, TPM2, SKIL, CRTC1, NCEH1, LRRK2, HSF1, RAC1, RASSF2, POLR3H, DOCK1, ACTG1, GABRA5, HNRNPD, ELOVL4, ID2, PLD2, LTK, SEC13, WTAP, KRT8, PJA1, ZNF583, APOA1, MYL7, TGFBR2, CCNK, UBE2E1, KCNJ11, SHE, TRIL, OR5M11, HES1, PTK7, NPHP4, SH3BP5, SSR3, AP1G1, RAB1B, ZNF268, GXYLT1, MED24, SSTR5, OR5K1, ABCD1, RAB11FIP4, LGALS9, CNOT12, RELA, HFE, MYO1D, IPMK, OR51F1, CD207, ATF7, ZRANB3, IFNB1, DLG4, PTPN3, TAC3, MAP4K5, CYB561A3, SLIT2, MECP2, PSMA6, PRKN, PRL, ZAN, PLK2, DKK1, WFS1, EMC1, NFYB, TRIB3, JAK2, ANAPC4, HEY1, ABCD3, PECAM1, TCIRG1, GSTP1, VEGFA, RPL13, GUCY1A1, JHY, TPPP, RAB33B, AMH, PI4KA, SLC22A13, NPFFR1, SLC38A8, SERPIND1, ETS1, RXRB, OR10A3, SWI5, ELK1, NPM2, VCAN, IL1RN, EDN1, IGF2BP3, SEC23B, TRIM8, IL2, CDK5, WNT3A, GMIP, SLC26A3, HMGN3, IGF2, KCNE5, SNRPD1, CHI3L1, PCM1, FGA, NUP153, GABARAPL1, GEMIN6, HSPA1L, ANXA1, TNF, TAF12, NME6, MMAA, POP7, NFKBID, COL22A1, ZBTB18, ISL1, DLG1, ACVR1B, PRKD1
Column: pone.0200003.s006.txt--Unnamed_266

Genes (599): MC3R, PTPRO, SHH, MSX2, CYP1B1, THOC6, PADI4, CYP21A2, MTMR3, BARD1, RGS9, HDAC4, ETV3L, OTC, GABPA, MCU, HMOX1, GNB5, NEGR1, NSUN3, CACNA1D, TRABD2A, XIAP, ACOT12, NUP37, RORC, FGFRL1, SDHAF3, ZNF225, PPP2R3C, SIRT2, UBE2C, MAP2K7, COL8A2, SLC1A2, AVPR1A, GPER1, OR5B3, H2AZ1, PEA15, LFNG, SH2B2, SLC18A2, SIK1, LYN, FBXW7, SRP72, EIF4A2, OR4F6, CSNK2A1, SLC11A1, ENTPD2, FMOD, UNC5B, GK, LIN7B, FOXB1, TNFRSF9, SPINK5, PATZ1, PSMD10, TAX1BP1, TFRC, SELENON, KCNC2, ALKBH5, ACTL6A, SMAD5, CDK4, FGF13, NTRK1, TRPV4, SHROOM1, POMGNT2, TCIM, ZFYVE28, PTPN6, F5, PTGER3, CCNB1, TECR, SLC11A2, SEC61A2, OSR1, MOGAT2, TRPC4, SCN5A, SPTBN2, TMSB4X, MID1IP1, PLA2G4A, MCCC1, MGMT, DNPEP, GTPBP3, OR10D3, CYP4V2, DIABLO, SOCS7, SLC35B4, GORASP1, APOC3, DLL3, GDF2, INPP5K, RAB40A, NAGLU, HSPA8, DEUP1, SCX, BORA, RIMS4, DST, SPCS2, KLC1, USP8, HDAC2, PGLYRP2, NCKAP1L, SPANXA1, TTC9C, DLG5, SLA2, CETN2, RUVBL1, HLA-DQA2, PAQR5, TAOK1, CNTNAP1, HEY1, AHCY, GALNT14, SLFN14, MYH9, RABGEF1, YWHAB, NOXRED1, PIP4K2A, PF4V1, CDH1, CHEK2, FGD6, TRIP6, BRSK2, ADCY2, SERPINE2, DMBT1, APEX1, CSRNP2, GCG, PLCD3, KDELR3, SLC4A11, LBX1, EFNA5, ABCA2, TNFRSF10B, GBP5, CCNE2, RPS6KB1, TMEM64, ATP13A2, ID2, DLG1, ZNF335, AEBP1, HEYL, RAP1GAP, PPME1, SLC6A14, RHPN2, NDRG4, AP3M1, SLC2A9, ASPH, PLA2G2A, HMGA1, DOCK2, MAPKAPK2, IRS2, ZNF703, NCBP2, ALKBH7, SOX9, CLCN1, KIDINS220, ITGA9, BCL3, GSN, FAM13A, KCNJ2, RNF43, TPGS1, RANBP2, DEPDC1, IL17F, AURKA, CGAS, DNALI1, EGR3, SPACA3, MAP3K7, FLT1, NOTUM, CUL9, GABRQ, ONECUT2, XPO4, CHRM4, CARS1, DLST, KRT80, HMGB1, POMT1, SH2B1, GCK, ATG4C, IL5RA, ILK, WIF1, ACHE, RASAL2, PPP3CB, SCNN1A, NCF2, MUC4, RXRA, GSK3B, LEFTY1, MMP2, TKFC, DMRT1, IL33, SAA1, LITAF, AGAP4, RNASEH2B, E2F7, KAT2A, PRG2, PIGZ, CACNG5, RXFP3, MGAT5B, DOCK8, NLRP2, FGF22, SLC22A24, IFNGR2, BABAM1, GRM7, USP7, SLC6A1, SERPING1, SLC8A1, RNF166, CHRNA9, CACNB4, ACVR2A, LIF, RAB7A, SEMA3G, NSMF, MTHFR, LRRK2, TSKU, SYNJ2BP, ABHD12, DTYMK, TNFRSF11A, SYT10, FOXA1, CDH4, TTYH1, PCMT1, KLHL41, APOE, NDUFV3, SLN, HDAC6, SOX8, SMAD4, FOXH1, DEFB104B, AXIN2, RICTOR, MYD88, NFXL1, ACSL4, SGCZ, POGZ, AAMP, HPRT1, DMRTA2, CFL1, PLA2G4E, SRP14, CNTNAP2, TGFB3, DROSHA, STAT3, NEUROD4, TRAF2, INTS7, NPPC, RARRES2, AACS, ITGA4, SLC25A29, TMEM67, TGFB1, POU4F1, KLHL20, CLNS1A, MAVS, FXYD1, SLC1A6, PIM3, OVOL2, CCK, MCM5, OR52E5, CALM2, TNNC2, CDK1, FGF5, ARL6IP5, SSH3, ARFGAP3, DNM1L, PPP2R1A, SWSAP1, PLD1, PSME2, THNSL1, KCNE3, PAM, DUSP6, PLEK, CDK5, GNAT3, OBSL1, HSP90B1, ANGPTL3, LRP5, OR10H1, PRMT8, TAF9, ARHGAP6, PHF20, EIF2S1, ATP5F1C, JTB, FCF1, CEP120, KIF5B, ZRANB1, MADCAM1, HVCN1, NTNG2, KIRREL1, NCOA2, RARS2, EHD1, GRK1, RIPK1, DAP3, RAC1, KCNE4, PPAT, HCFC2, TRIP4, SMC5, POLR2H, PIGK, ARL6, GRPR, SETX, ICAM2, TAC1, CDKN2D, MPZ, KDM2B, UBB, GOLPH3, TNFAIP3, PSME4, CHRNG, SERINC1, CUL7, BBS7, TTLL7, KIT, RAPGEF1, ITGB1BP1, MNX1, CNN3, SLC1A4, IGF2, BUB1, MARK4, ZNF304, AICDA, RAD51B, MTHFD1L, IL3, FGF2, GALR3, KLK6, WNT2B, SYT4, ADAM10, RAB2B, LTC4S, NRXN1, KRAS, NUP98, INSM1, GOSR2, EVL, CLTCL1, FBXW11, SLIT3, TSC2, WNT3, TGFA, PRKX, TWIST1, IL2RA, OR1D2, B4GALT1, SLC1A3, HSPB1, DCLRE1C, DGKI, ADIPOR2, OR6C65, SNRPD2, THRA, CHRNA6, CIB1, TTLL3, YWHAG, TBL1XR1, TRIM37, OR2T2, TRIM40, CSF1, LPAR1, TAB1, TGFB2, NPLOC4, SOX6, MYO7A, CDK5RAP2, PSMA1, SNCA, RAD18, OSBPL10, C2CD3, ATP2A3, TNFSF18, UBQLN1, SNTG1, DENND5B, SMOC1, BCAP31, CPAP, CCR2, DUSP3, UBE2I, DISC1, NTRK3, TUBA1C, PDE4A, PRODH, BLNK, H1-7, SPACA9, GRWD1, ZDHHC6, NODAL, CHMP1A, E2F1, GPHRA, KDM4D, FANCA, CCNC, KCNE5, NKX3-1, ARHGAP32, PEX1, OR5K2, SLC26A9, RAPGEF4, EIF4B, HOATZ, PFKFB1, WASF3, TACR1, VRK3, MYO5A, DPH6, NRIP1, SNX15, CDKN2A, IGSF5, RACGAP1, ROPN1B, PRDX3, CYP1A1, STX7, UGT1A4, RAP2B, APTX, POU4F3, C5AR1, MAPK6, BCL6, SNX10, DAG1, HAUS7, DSN1, NFKB1, NEUROD1, ABL1, ANKRD33, RHOB, CKAP4, BRD8, OSGEP, TYRO3, MAPK14, WASHC1, SULT2B1, POSTN, LNPEP, DDX1, MYLK, TLR4, TSPO, RTN4R, MORC4, PHOSPHO1, KLHL14, SMARCB1, GSK3A, MTRR, PIK3R5, MRM2, ESPN, AIF1, ANXA2, NEUROG3, NCKIPSD, NR1H2, NLRP4, SLC25A53, ARHGEF6, ANAPC13, LSM1, CSK, SOX1, PID1, PLXNC1, ZNF207, RAMAC, SEC13, GFRA2, TBC1D10C, GJC1, H3C4, RUNX1, NCR3, SELENOS, EIF2D, CALCR, CLCA4, PLA2G12A, ERCC3, TNRC6B, DOLPP1, PARP10, SLC7A2, POU5F1, RPA1, RPL15, FSTL4, IRAK4, RPL4, TFPI2, SLCO1A2, HTRA2, BAP1, OR2AG2, ID1, GADD45A, TMEM176A, CGN
Column: pone.0200003.s006.txt--Unnamed_267

Genes (593): CASP3, EXPH5, MDK, SCRN3, BBS7, MAGEA2, SRRT, SMAD3, PRKCA, PRKG2, CREB3, PKD2L1, IDH3B, DAP, POM121, FIGN, GATA3, USF3, ACVR2A, DAB2IP, PLA2G1B, PAX2, RPA4, GLRA3, NANOS1, VDR, PKP3, PDCD2, ADRB2, BAX, TRA2B, HTR2A, PI4KA, EGLN3, ATP2C2, CEP70, SLC25A10, PDGFRB, NKX3-2, GOLGB1, ARHGEF7, CS, MED13, GJA1, STAU1, ZFP36L1, RUVBL1, THEM5, RPL9, DBR1, SCN7A, IRF5, TMSB4Y, CD40LG, DDHD2, GPR139, OR2B11, CHERP, PCDHGA8, NOP2, TSC2, MTMR1, CEP290, GNB4, HUS1B, SOCS5, TBCA, NPM1, UBE2A, SENP1, YWHAZ, MAPRE3, DHFR, BAIAP2L2, DOCK1, ULK1, EIF3E, ZFPM1, GSC, PDGFA, EFNA5, VEGFB, GPR68, SEMA7A, LRTM2, SNRPD3, COPE, PTGER4, KIF18A, SIX4, NTRK2, CTSS, HS1BP3, HMGB1, PFKFB1, NEK10, P2RX6, IGF1, EFNB1, SESN2, DNMT1, BBC3, SLC25A21, IL2, CHFR, ZFYVE27, OXTR, NEK2, EPHA4, SRD5A1, SOX10, KAT2A, CNGB1, SHMT2, FRS2, PLD1, UQCRFS1, WASL, ATP6V0B, BSG, STAT5B, UNC119B, RNF216, SNCA, KIF26B, EDN2, PREX1, DUSP8, SLC33A1, OPRL1, SEC14L1, CAV3, ATP2B2, RBM15, CACNA1F, ZNF226, DCAF12, BCAP31, FIG4, C4BPB, CASP8, EEF1D, HLA-DQA1, RGS10, RANBP2, NFE2L3, ATP10A, COP1, RNF34, MAPKAPK5, MED12, PRLR, EIF3K, S100A11, ARHGAP35, KCNK15, TRIM3, B3GNT2, CFP, POLR2I, NDUFA11, KLRK1, ID2, NEFL, AP2M1, ACAT1, WBP4, TRPV4, MGST1, IL36A, SYK, MAGI1, WDR81, RPL28, ACVR1, GPHN, SLC1A3, IL36R, GSK3B, ARHGEF38, RORC, BRIP1, TNNC1, RAC3, ACTG2, MEN1, BAIAP2, PINK1, ZNF385A, CAPRIN2, PSME2, CD300A, PIK3R3, SLC26A6, PSTPIP1, ZNF675, TUBB3, OR9K2, RABEP2, CNOT1, TBC1D14, SLITRK4, FEZF1, KCND1, ATRX, TECPR1, TGFBR2, OR2T33, NDUFB10, MAS1, ETF1, TRIB2, CFTR, PSMB7, SKAP2, WWC2, CDK16, SLC29A1, MAP6D1, ABCD2, REC8, TLR9, HNRNPU, EPO, CEP68, FGF2, SLIT2, CD24, CXCL16, SLC25A3, WWP2, ESR1, PPP5C, DGKH, ABO, JMJD6, IFNG, POFUT4, GALNT6, MID2, BCL2, GCGR, ATG9B, CACTIN, RSPO2, DHX32, WWTR1, ETFA, PDE11A, AGR2, SMAD1, SNTG2, GSX1, MAP2K6, ANO6, ANG, SCYL2, SLC11A2, TNFSF11, ABCC5, OR1D4, FXN, PCSK9, NME1, PAWR, RPH3A, NKAP, LILRB1, CDK5R2, SPTA1, JAK2, PTPRM, ASCL1, NMU, ITCH, DCLRE1B, GAS6, BLOC1S3, DLG1, CRH, SLC16A2, GBP6, NHLRC3, P2RX4, FKBP9, MSX1, OPRD1, GHR, NOS1, SUN2, ANKRD1, ATOH8, CACNG5, RRP1B, SLC39A11, ATP12A, RAB11FIP3, ITGAV, ARID1A, PRKACG, PCDHGB3, BMP10, EIF2S1, H2BC13, GCKR, APOA5, ATP4A, TMEM63C, PLEKHF2, CENPK, ITGB1BP1, PLA2G6, BMP15, AICDA, EMC1, ADAM17, ZNF304, SWAP70, CD34, CALM3, STX4, PRL, RASAL3, INPP5F, FXYD3, CCR8, ELF3, HPR, PMS2, TRMT13, VTA1, LRFN1, FANCI, FN1, CCL5, MSC, LIG4, PDXK, AKR1C1, JAG1, HIF1A, OR52B4, PIK3CB, UVRAG, GJD4, CNKSR3, PFN1, USH1G, KLHL10, SCO2, NF1, SACK1G, DHX58, USP17L2, LGALS3, RUBCN, PLEKHA1, LRTM1, ALOX5AP, CLASP2, PSEN1, GAB2, PRCC, HOXD1, ATP7B, TRIAP1, KIF21B, ANKRD17, PSMB1, PARVA, MMRN2, IL10, SMO, RIOX2, SPTBN1, PPP2CB, ILK, RAB8B, PIK3C2A, TBC1D30, ADAMTS17, ICOS, ANXA7, CDC42BPA, DENND1A, NUDT12, ACHE, NSL1, RPL17, DLST, HOXA5, KCNK17, ETFBKMT, EIF3H, MCUB, STING1, CHRM1, RPS6KA2, ABI1, PIP5K1A, KAT5, ASPNAT, DERL2, RPS6KA1, CDC50A, CHMP3, SFN, SELENOS, IMPACT, CTIF, CLU, FBN1, OXA1L, PSMD13, TFAP2A, CENPQ, GPI, LAMTOR2, ALAD, AKT1, ACOT13, FYTTD1, LMOD2, OR10J1, MRPL24, H1-6, NHERF1, OR6C6, NRXN1, RHBDF2, TIRAP, ODF4, WNT2, MAGED1, KCNH1, RGS6, ALPK2, CSTF3, SYT2, LILRA1, SIGIRR, WNT16, FOXO6, COMMD1, PRKAB2, S1PR2, GM2A, FOXA1, CYP26A1, MAP1LC3B, ATP13A5, RAB11A, ITLN1, WNT5A, BMPR1B, ITPKB, PTPN1, OAS1, IRS2, CLCNKA, DNAI1, ASB9, SYNJ2BP, SYTL3, CDC45, ADNP2, AQP7, PCIF1, MEIS2, SEMA6C, ACSL3, SKI, PLEKHG5, MAP3K10, PLA1A, CARM1, JAK1, CD180, RAB1A, MAD2L2, TLR4, RNF168, VNN1, RND2, FSCN1, UCHL1, GPR26, CALY, CDC42EP3, DRD3, EIF5A2, PSMB6, RXYLT1, ADNP, LIPC, ITGA10, GHRHR, ICAM3, BRAF, RNF111, CPQ, GNA11, AIFM1, PROC, CD79A, ST6GALNAC2, STX1A, PSMA8, RDH10, TBC1D22A, WDR75, PLXNA1, NOX4, PI4K2B, ATG16L1, LEF1, EGR3, ATP6V0D1, ISL2, CSDE1, FXYD2, LEO1, FGF8, MBD2, EPHA5, CDC5L, PRMT1, SALL4, VCP, SSH2, RAB11B, AK3, CCN2, SLC32A1, PRKACA, SLC6A16, SOX9, NKD1, CENPE, DPY19L1, ALLC, JKAMP, PSMD7, CEP55, ZNF268, PADI6, RBPMS, FGR, KCNA5, PTPRU, NUP205, TIPARP, RGS17, PTBP1, SPAG4, LCK, CENPT, RUVBL2, OGN, PML, SPRN, XPO4, ASZ1, DEFB125, SPN, AP1G1, LRP10, BRSK1, OR51M1, KCNS2, MRE11, MYH9, GTF2B, COBL, OR4M1, GMCL2, ST8SIA6, TACR3, LMX1B, IDS, WDR1, TCIRG1, PTCH1, PPP2R1A, CDC42EP4, RAET1L, TNFSF12, CUL5, FMN1, TNR, ST3GAL4, IL6, CXCR3
Column: pone.0200003.s006.txt--Unnamed_268

Genes (605): PTGS1, NTN1, PRKAA1, OR1K1, B3GNT2, RANBP2, ELANE, TRMT9B, ACVR2A, PLN, LURAP1, PPM1L, ACSL6, KCNU1, PAFAH1B1, CHD8, NFE2L2, NTRK2, ABTB1, CLDN22, RIPK2, ARHGEF2, LGALS3, BMP10, LDHA, ABL1, GRIA1, OSM, PHACTR1, ATG9A, XRCC2, RPS6, LRP4, PTPN1, FGD5, CD86, RXRB, PROK1, HSP90AA1, C5, CDKN1C, NBPF3, POLR3A, ACTR1B, DEPTOR, FIG4, FGFR1, SSTR5, RORB, TRAF2, DHX57, H1-10, C19orf12, EPHA3, HDAC2, LRP6, ANXA5, APOBEC3A, LIMK2, ZFYVE16, STAT5B, H2AZ1, ICAM1, H1-2, PIK3IP1, FOXO4, CDH2, TSLIG1, CST8, NLGN3, BEX3, GRM6, KRT13, CNTNAP1, PSMB6, ATP1A3, OR1A1, NDRG4, TTC23L, SERPINA1, UBA52, HDAC10, HLA-DRB3, TRIM22, MAPK9, AK1, ZGPAT, LCLAT1, PPT2, YWHAQ, MMD2, ATF7, CCNK, GIP, MED12, TGFA, CCNC, ANO4, NINJ1, GNPNAT1, TPM3, RAB3D, G6PC3, OR10J1, CTNNA1, SOX9, HOXD8, TAF6L, AGT, GPX1, SDR42E1, SP1, FZD3, ALG1L2, NOTCH4, SHANK2, CHRFAM7A, PTPRT, NDUFB7, HAUS7, ATP6V0A1, PSMA8, SIPA1L1, CD44, EPB41L2, ADAMTS20, PKLR, NPY5R, NRXN2, GSK3A, DEFB110, ANAPC16, MDM2, RHOB, ILK, CYSLTR2, TSPAN32, DDX17, YBX3, KCNF1, TGFBRAP1, ALPK1, HACD2, GDI2, LBP, CD72, BCL6, HRH1, CHI3L1, GABBR1, ALDH3A2, LSM1, GPT, GLYCTK, KDM1A, TP53, LAMA5, GZMA, RAB8B, DPYSL3, DYNC1LI1, L1CAM, VSIG1, TIAM1, CNNM4, CGRRF1, IL27, ITPKC, ITGB8, SHH, NR4A3, HSH2D, POM121, HSPA5, RNF213, BCL2, ADAM8, RNF139, DDB1, JAK2, IFNA1, IRX1, KCNJ12, RAB27B, SLC27A2, SERPINF1, HCCS, UBR4, PAX6, ADAMTS18, NF1, DKK3, TAOK3, PLA2G2A, NUP133, CACNA2D1, MTMR3, PIF1, POC1A, MYO5A, KCNK6, FGF8, MALT1, NETO1, TSPAN1, TIMP4, ANKRD11, TRAPPC4, CCR2, TGFB3, PGK2, HOXD4, GBA1, GJA1, CACNA1B, RPL18, EZR, SLC2A13, TRMT112, GAL, TRIM39, FZD1, PSMB2, SLC10A3, HASPIN, PDGFRA, GAS6, SHC1, RIMS4, CCNO, SDC4, UBR5, NLRP3, EPHB2, TMBIM6, PKD2, ELOVL5, SLC3A2, OR4Q3, UQCRQ, SLC30A1, SLC4A7, BMI1, ESPL1, BBS5, MUL1, AP3D1, SLC25A11, CD5, RAB3IL1, OBSL1, TERF2IP, FRZB, RHAG, LYAR, EIF3L, PSMB7, CFL1, CUX1, SRR, ALDH5A1, POU5F1, GPER1, PTF1A, OR2W1, MTSS1, GLI1, AKR1D1, EXOSC9, TRIB2, VPS37B, RPS27A, GNAI2, DBH, TUBG2, MYO9A, MRPL50, OR6K6, UCP1, OXA1L, BBS4, TFAP4, TOR1A, TAC1, UBE2J1, UCN, CPLX3, SLC39A3, H3C15, COA8, PRMT1, NECAP2, CDCA5, SCN8A, ALDH3B1, PPAT, CHMP1B, MIPEP, CEP290, HERC6, EHF, NCOA4, GATA2, ABCD1, PAX4, TLR5, APH1A, MPHOSPH6, KANK1, AURKAIP1, KCNG3, FN1, VARS2, TBXA2R, MTMR7, CRTC3, DAG1, PARK7, TLR4, PDS5B, TBL2, H3-3A, GPAT4, ISL1, RB1, SCNN1B, FGF9, TRIM28, MAPK7, TRIM25, DHTKD1, POTEF, FASLG, CFLAR, G3BP1, DSE, OSR1, TAMALIN, TGFBR3, PSEN1, FASTKD2, NHEJ1, CEP126, PAQR3, ADORA2B, CDK4, SERPINI1, KMT2A, TTYH3, BDH1, VDAC2, LMO4, IGF1R, DZIP1L, PC, PDX1, HSP90B1, BCO1, EOMES, CCN1, TTLL7, SNRPE, DEFB121, FOCAD, CREB3L3, ECEL1, NRBP1, GGA2, SPTBN1, RAF1, RPP14, ENG, IKBKG, GDNF, PSMC4, APPL2, DMPK, EDN1, GMNN, SMAD4, FYN, HELZ, KCNJ4, LMAN1, B9D1, CD70, H2AC16, H3C4, EBI3, MOCS2, PLA2G4B, CDC50A, MTOR, TBC1D10C, LIG4, DDR1, ARID3A, ABCC10, OAZ1, PAK1, ZFP36, STAP1, CDKN1B, NCKIPSD, AKT1, UQCRB, UHRF1, RPL32, NEDD4, DNM3, CRIP1, ARHGAP29, MFSD12, YWHAE, CHPF2, NAA60, SETX, MSH6, BCAR1, TNFRSF14, GP1BA, WNT7B, PTEN, WFIKKN1, ARV1, CDH3, COLEC10, FZD10, AGFG1, U2AF1, RELN, ZNG1F, FYB1, TCAP, TOM1L1, SLC66A3, CTSG, TBC1D3B, GCK, GJA9, MEAF6, GPR26, MT3, PHB2, MMP15, RELL2, TMEM250, VTN, ADI1, PLXNA2, RAB13, INHBC, ANKS1A, DISC1, CLGN, OGG1, TNFRSF12A, PPP1R13L, NDC80, ZDHHC3, ADIPOQ, HILPDA, KLHL41, TLR7, NEK9, SLC6A11, C3, OPRK1, ASPDH, KCNH5, TNFRSF10D, NEFH, CHIA, NRG2, ARHGEF17, CTH, MCM8, ZNF227, S1PR1, CCT8L2, CENPT, NFE2, LTBP4, SYNJ2BP, DICER1, FGA, LGALS9, RPUSD2, PLXNC1, HNF1B, UBE2J2, HYAL2, LMOD2, ITGB1, RRAGB, PRKN, RFFL, TBC1D16, PUM1, NUSAP1, CHD6, APEX1, TP73, IMPACT, INPP5E, TRIM72, KCNA1, CCT2, ADGRV1, DUSP14, AQP9, ELMO1, GLI2, ADGRA2, C5AR2, CIRSR, HSPA8, MAP3K12, NHERF1, EPS15, RNF220, LTA, KRT1, CLCN3, ACACB, CAMK2A, GALNT8, LEF1, PSMB8, ATG12, TDP1, OR51E2, NOD1, HABP4, ANAPC2, KRT82, MYOD1, SFRP1, TMPRSS3, IMPG1, CLASP1, VEGFB, UTS2R, PRDX6, STK31, OR7D4, GJB2, TMEM63C, DENND2A, CENPN, TWF1, TCF7, SMPD3, ANO6, SYVN1, UGT2B15, PPP2R5A, BLOC1S5, SNAPIN, BAD, PTGFR, SSH3, RNF38, CAMK2D, SLCO3A1, SLC9B2, PYM1, RRS1, POU3F2, DNAH1, GATA1, SCNN1A, DAAM1, PRKCB, NFAM1, KLB, PDCD1LG2, OR7C2, ELOC, ADD3, TMEM120B, AKT2, NCAPD2, UNC13D, RANBP3, CYP4A11, RHOQ, PLCG2, RYK, ALOX12B, DNM2, BIRC5, CASP1, TAF5, ESR1, CCL2, SLC20A2, IRX3, DDX46, PFDN6, PDE5A, PATL2, UNC119B, CXCR4, CHRNA6
Column: pone.0200003.s006.txt--Unnamed_269

Paper: PMC6049916 (part 78 of 145)
